Gene lists read by software from the paper's tables and supplementary files (Rummagene). Names were converted to human gene symbols, whatever the organism studied; row order is not kept.

Genes (18): FZD2, MET, IL1R1, ZEB1, CALD1, TWIST1, WNT6, VIM, PDGFA, FZD1, NANOG, TGFB2, FN1, CLDN1, JUN, TGFBR1, SNAI1, JAG1
Column: pone.0106131.s005.xlsx-Sheet1-Fold_changes
Caption: lines (Table S4). Thirteen genes out of 48 from EMT pathway showed consistent down-regulation (**Table S5**)  (XLSX)  Click here for additional data file

Genes (48): NANOG, RNF111, TPM1, EGFR, JAG1, VIM, MET, SNAI1, TGFB2, STAT3, SNAI2, RELA, SP1, FZD1, PDGFA, TGIF1, OCLN, CLDN1, CRB3, CDH2, CREB1, CALD1, TWIST1, NOTCH1, TJP1, JUN, CDH1, FN1, FGFR1, FZD2, WNT6, SMAD2, TGFBR2, ACTB, FZD6, EDN1, TNFRSF1A, TGFBR1, ATF2, FZD7, DSP, ZEB2, GAPDH, FZD5, ZEB1, TCF3, IL1R1, EPCAM
Column: pone.0106131.s004.xlsx-Supplementary_Table_4-Gene
Caption: ΔCT values for sample-to-sample normalization based on the CT values of ACTB endogenous control (**Table S4**)  (XLSX)  Click here for additional data file

Genes (48): FZD6, ACTB, TUBB, TCF3, SMAD2, VIM, TPM1, TUBB3, SP1, GAPDH, GUSB, TUBA1C, PDGFA, CALD1, TGFB2, TGIF1, JUN, TJP1, TUBA4A, NOTCH1, MET, OCLN, FGFR1, RNF111, FZD5, FN1, TUBB6, EDN1, CREB1, TGFBR1, RELA, FZD7, PPIA, IL1R1, FZD1, TUBA1B, HPRT1, CDH1, WNT6, TNFRSF1A, EGFR, CLDN1, TGFBR2, TUBB4B, TUBB2A, ATF2, FZD2, JAG1
Column: pone.0106131.s002.xlsx-Eribulin-Delta_CT_values_normalized_to_mean_of_GAPDH_GUSB_HPRT1_and_PPIA; pone.0106131.s002.xlsx-Paclitaxel-Delta_CT_values_normalized_to_mean_of_GAPDH_GUSB_HPRT1_and_PPIA; pone.0106131.s002.xlsx-Control-Delta_CT_values_normalized_to_mean_of_GAPDH_GUSB_HPRT1_and_PPIA
Caption: ΔCT values for the 2 treatments in the 3 cancer panels are included in **Table S2**  (XLSX)  Click here for additional data file

Paper: PMC4149521
